Paper: PMC4618623
Source: Rummagene, which extracts columns of genes from supplementary tables. Genes are given as human symbols even where the study used another organism, and not in the table's order.

Column: cam40004-1525-sd1.docx-0-Table_S1_Contents_of_the_HNSCC_MLPA_kit_P428_B1
Caption: S. S. and W. R. for frequent CNAs in HNSCC in association with prognosis. **Table S1**
Genes (43): ABCB1 ATM BRCA2 BTNL3 CCN4 CCND1 CD38 CDK6 CHEK1 CSMD1 CTTN DEPDC1B DPYD FGF4 FHIT GALR1 GATA4 H2AX KCNRG LRRFIP1 MCCC1 MET MYC NOS1 NSD2 PEX13 PIK3CA PKHD1 POMT2 PPIL2 PRPF31 PTK2 RARB RASSF1 RB1 RPIA SMAD2 SMAD4 SPG11 TP63 USP25 WDR36 WFS1
